Paper: PMC12339377 (part 2 of 5)
Source: Rummagene, which extracts columns of genes from supplementary tables. Genes are given as human symbols even where the study used another organism, and not in the table's order.

Column: 41587_2024_2403_MOESM3_ESM.xlsx-TableS3_PDAC_validation_GEPs-Unnamed_8
Genes (76): RESF1, CHD2, MUC5AC, TENM2, MME, ESPN, RPH3A, PTPRM, MT-ATP8, MAP2K5, MRC1, KIAA0825, SLC9C1, MT-ND4L, ARMH4, EPB41L3, MT-ND5, MT-CO1, EFHB, RPL28, MGAT4D, MT-ND2, TERB1, STPG2, LSAMP, FOXN3, CYP3A5, ACSBG2, MT-CO3, BHLHE40, CDH18, GPR161, MT-CYB, PRRC2C, PCLO, DST, FTL, RRBP1, DIO2, SPECC1, MT-CO2, PLCG2, CSMD1, DIPK1A, MT-ND3, ERBB4, NPAS3, BOD1L1, AGBL3, S100A11, MT-ND4, RAPGEF6, PPM1L, MT-ATP6, EYS, ZFC3H1, FAAH2, MALRD1, DPP10, SLC26A3, DHFR, MT-ND1, SHC4, TEX11, MYRIP, MELK, KHDRBS2, AKAP6, HCK, PCDH15, EXTL3, GOLGB1, HYDIN, TMC1, DNAH2, ZNF521

Column: 41587_2024_2403_MOESM3_ESM.xlsx-TableS3_PDAC_validation_GEPs-Unnamed_9
Genes (165): DLC1, TOP2A, KIF4A, H2AZ1, CDCA5, TUBB, SMCHD1, E2F3, CKAP2L, NOP56, SPC25, H1-3, TYMS, CALM1, RAD21, MTHFD2, BRIP1, DEPDC1B, OXR1, GINS3, LIN9, CCDC138, CENPP, TGFBI, HMGCS1, VPS13A, NUSAP1, DNA2, HSPD1, LRRC8C, ANLN, COXFA4, CENPU, ATAD2, DUT, STON2, TUBA1B, PLCE1, FAF1, TTPA, LRAT, SASH1, TPX2, NDC80, NCAPG, LYPD6, KNTC1, ANKRD30BL, SPIDR, HSP90AA1, ORC6, ACTB, STMN1, SMC4, PPIA, PRC1, TRMT9B, UQCRQ, BLM, BUB1B, PBX3, KIF15, BRCA2, CDK1, CYCS, NASP, CYP1B1, EEF1B2, BDP1, AFG2A, NDUFAF6, NAP1L1, REXO5, PHTF2, PTMA, MYBL2, NUF2, TTC7A, CCNE2, ZGRF1, MCM4, HMGN2, BIRC5, CERS6, TUBB4B, MIF, BRCA1, DTL, HMGB2, UBE2T, PCNA, ESCO2, YBX1, LRRC40, STXBP6, ALMS1, SNRPD2, DIAPH3, NFIC, RPS6KA5, ADK, GNB4, STIL, KIF23, POLQ, SLC39A8, RRM2, SMC2, LDHA, KIF20B, POLA1, STOX1, HELLS, MYBL1, PRIM2, FAM111A, H4C3, FANCI, FAM184A, FAM111B, CIT, FAM20C, KNL1, PLCB4, GAPDH, KITLG, ZNF704, TBC1D31, CRABP2, SMC1B, CCNA2, MKI67, NUCKS1, PCLAF, HSPA8, ARHGAP11A, MMS22L, ROCK1, CCDC150, MELK, PEG10, SNRPG, CEP128, RBL1, RTTN, MNS1, XRCC2, CCDC18, WEE1, TEX15, CDCA2, MCM6, RPS2, TICRR, CLSPN, CTSC, HNRNPA2B1, RBBP8, NUCLEOLIN, CXXC5, EIF5B, SCAPER, DMC1, NIN, EIF1AX

Column: 41587_2024_2403_MOESM3_ESM.xlsx-TableS3_PDAC_validation_GEPs-Unnamed_10
Genes (193): UBC, HMGN2, TUBA1C, CCDC186, RIOK3, RPL10, ST3GAL1, LGALS3, GREB1, RPS25, BANK1, IER3, TUBB4B, KRT19, MAP1LC3B, MYOM1, RPS12, GADD45B, APOL6, HSP90B1, NEDD4, DEPTOR, TXNRD1, AZGP1, TPT1, ISG15, KRT7, SH3RF1, ARHGAP5, CFAP43, TGM2, RAD21, ANTXR2, HSPH1, SNTB1, SLC7A11, RPL28, ERRFI1, HSP90AA1, EPS8L1, AREG, HIPK2, EIF1, SDCBP2, RPS13, RDH10, UQCRQ, HDAC9, GPAT3, UACA, TRIB3, DAAM1, FTL, NBEA, GNAL, FAU, TMEM123, DSP, EIF5, LIPH, MYOF, RAMP1, HIF1A, OPTN, YBX1, TMSB4X, CTSB, ARHGAP21, BOD1L1, CLGN, PLAUR, ACTB, CANX, TJP1, IGFBP3, MYL12B, EIF2S2, NAMPT, EREG, PRSS1, EPS8, H3-3B, DUSP5, SLFN5, SQSTM1, FBXL17, CAMK2N1, MT2A, HLA-B, TOP1, RSF1, SERF2, CAV2, COG5, RHBDD1, SCEL, ANKRD12, F3, PRSS2, PLXNB2, S100P, MYEOV, ST6GALNAC3, EZR, RPLP1, PPL, HSPA8, TTC7A, TTC3, NEBL, ARRDC4, SNRPD2, CCPG1, TMSB10, SPNS2, MYL6, S100A14, KMT2C, HSP90AB1, SH3D19, SLPI, PABPC1, EIF3A, MUC5AC, CABLES1, CAPN2, INTS6, B2M, RPLP2, SMCHD1, SMOC2, CHD2, LAMB3, CD59, ACTG1, SNRPG, NCOA7, TXNIP, IFRD1, CDC42BPA, APBB2, LPP, CALM2, ANKRD11, CLOCK, FTH1, NQO1, TUBB, NIBAN1, PTPRM, TCIM, MAL2, HSPA5, PATL2, RPS16, NHSL1, GOLGA4, HLA-A, PRSS3, ZMYND8, MTHFD2, APLP2, CALM1, RRBP1, SLC39A11, HBEGF, WARS1, RBBP8, CCND1, MYL12A, TSPAN1, EIF5B, TSPAN3, DMGDH, C19orf33, SPINK1, USP3, EIF1AX, IL15RA, GDF15, NSMCE2, ROCK1, STK3, RBM25, AKAP9, CREBRF, TRIP11, MTUS1, GULP1, GOLGB1, TFF1, DDIT3, SPTBN1

Column: 41587_2024_2403_MOESM3_ESM.xlsx-TableS3_PDAC_validation_GEPs-Unnamed_11
Genes (208): FOSB, PPARG, FAM171A1, OAS1, PEAK1, ANXA4, GALNT5, BTNL8, CFB, IFI27, HBEGF, FER1L6, SIPA1L1, CCPG1, ADGRG6, KTN1, REG4, TFF2, ABHD2, DGKH, EXT1, TNFRSF21, KRT18, SLC4A4, H1-2, KRT19, MACC1, ADGRG7, AZGP1, SAMD5, NDUFA1, LDHA, MUC5AC, UBC, IL32, VSIG1, RFLNA, ANKRD36C, RPL10, EDN1, PRELID2, CYP3A5, SEMA4B, SLC9A1, MYO1D, GDF15, CEACAM5, AKAP19, ST14, INSIG1, CEACAM6, PCSK5, KRT8, LIMA1, STXBP6, TMC5, FXYD3, MYL12A, SPTBN1, SLPI, MCU, S100A6, TFF1, SPINK5, NYNRIN, NR3C2, PSD3, SLC9A2, MYH14, IL18, SLCO2B1, TSPAN1, CALM2, ANXA10, DNM2, MTCL1, SH3RF2, LGALS3, GCNT3, PI3, SMPD3, HPGD, TM4SF4, IFI6, CDC42BPA, ACER2, PDE8A, RHOB, DAPK2, UACA, XRCC4, BTNL9, UST, ABCG2, AHR, SQSTM1, NRCAM, ANXA13, FTL, MYL6, GDA, SLC40A1, EPS8, EGR1, FAR2, LIPH, SELENOP, DPP4, GMDS, GCNT1, S100A10, CABLES1, ACTG1, GUCY2C, LGR4, TNFRSF11B, YPEL2, DYNLT3, CAPN8, HSPA5, FOS, BCAS1, CPM, RPS3, HMGCS1, SCD, GPX2, CYCS, PPIA, CTSE, RAB3B, NQO1, TMSB10, AKAP13, RETREG1, IL1RN, CAMK2D, ANXA2, SDCBP2, REP15, MOB3B, MYL12B, ROCK1, SMIM31, CDHR2, ALDH1A1, RSPH1, SEMA3E, SH3D19, MYEOV, LGALS4, PLAC8, JUN, SH3RF1, MUC17, COL28A1, TMSB4X, TCIM, EXOC6B, TMEM168, S100P, TENT5A, MECOM, CYP4F3, LGALS2, KITLG, S100A14, CLDN4, TSPAN8, SULT1B1, SERF2, RBBP8, PSCA, CTNND1, VMP1, FGD4, C19orf33, TMBIM1, APOBEC1, MUC13, ACTB, COX7B, PLAAT2, GRK5, FAM3D, MYO7B, MAL2, PRSS3, KLF6, TACSTD2, MYOM1, RRBP1, NMNAT2, ISG20, CARMIL1, TSPAN3, RHPN2, SPINK1, SYTL2, TCN1, CYP2C18, GPRC5A, PTPRR, LYZ, KRT20, UQCRQ, LPP, CDH17

Column: 41587_2024_2403_MOESM3_ESM.xlsx-TableS3_PDAC_validation_GEPs-Unnamed_12
Genes (139): GRM8, CNTNAP2, MALRD1, LDB2, SLC9A9, MGAT4C, GSG1L, RELN, GALNT17, SLIT3, BBS9, CDH12, DNAH9, NRXN3, EYA2, PDZD2, AGBL1, SHISA9, THSD7B, SNTG1, ROBO1, FRMPD4, RALYL, SLC24A3, DSCAM, NELL1, KIRREL3, GAS7, HS6ST3, IL1RAPL2, CADM2, OPCML, GABRG3, DCC, PDGFD, DOCK3, ASIC2, NAV2, CAMK1D, FOXP2, NRXN1, GHR, DGKB, GRID1, CTNNA3, PLXNA4, PRKG1, KCNB2, SGCZ, SH3RF3, MYO3B, TMEM178B, ZNF536, BASP1, CSMD3, ZMAT4, CTNND2, TPST1, DLGAP2, CALN1, PRKCB, MEGF11, PACRG, TTC28, GALNTL6, GABRB1, PRKD1, EYS, CDH13, WWOX, ADAMTS12, DPP10, PRKN, PTPRG, TENM4, FAT3, NRG1, COL23A1, FGF14, GRIA1, LRRC4C, DMD, LUZP2, KCNMA1, CDH4, XKR6, FRMD4A, LAMA1, CNBD1, GPC6, ELMO1, DLGAP1, MTUS2, KCNIP4, CACNA1C, SORCS1, SDK1, GRM7, PTPRT, ZFHX3, LARGE1, XKR4, KAZN, CPNE4, KSR2, TMEM108, RXFP1, STK32B, ENOX1, MAGI2, AUTS2, ACSS3, UNC13C, PCSK2, DPP6, SYN3, DLG2, NALCN, LDLRAD3, ANKS1B, SGCD, MYO16, NTM, AGBL4, PDE7B, SHISA6, SNX29, CNTNAP5, GPC5, CFAP61, USH2A, GABRB3, ERC2, TMEM132D, CTNNA2, CD36, RBMS3, GRID2, BMERB1

Column: 41587_2024_2403_MOESM3_ESM.xlsx-TableS3_PDAC_validation_GEPs-Unnamed_13
Genes (78): PTHLH, CRABP2, TMSB4X, EPHA4, FRMD6, KRT7, ID1, TTC3, PALLD, DKK1, PHLDA1, SPSB1, MNS1, IGFBP3, SMAD3, MPP1, PLAT, TGFB1, CAV1, EMP1, SKAP2, TNFRSF21, CAV2, CHST11, DUSP4, KRT17, ADAM19, MYEOV, LYG2, SKIL, PMEPA1, QTMAN, SEMA7A, TIMP3, JUN, CYP27C1, SOX4, RAB31, AMIGO2, TGFBI, ANXA1, PTPN13, THBS1, S100A11, RASGRP1, PKM, IL18, WNT10A, CCDC186, NEK7, RARRES2, INPP4B, TGM2, MT-CYB, HMGN5, RUNX1, WNT11, CXXC5, MMP28, CTSB, IER3, HIF1A, PPL, PHACTR3, MALL, CCND1, TRIM9, FGF19, ALDH1A3, ITGB8, APCDD1L, PDGFC, MT-ND1, EFNB2, CAMK2N1, DNAH2, LPCAT2, S100A4

Column: 41587_2024_2403_MOESM3_ESM.xlsx-TableS4_PDAC_receptor-Table_s4_Mean_expression_of_cognate_receptors_for_ligands_used_in_the_PDAC_compressed_screen_on_negative_control_organoid_models
Genes (58): IFNA2, BDNF, IL10, IL4, TNF, NRG1, CD40LG, CCL2, CADM1, FGF1, IL1A, NGF, RSPO3, IL1B, IL17A, IL15, TGFB3, THBS1, C5, EGF, IFNG, WNT7A, CSF1, PDGFA, CCL5, FGF10, FGF7, CSF2, INHBB, VEGFA, SPP1, BMP4, IL6, GDF15, IGF1, CCL3, LGALS9, WNT3A, IL33, FASLG, FGF2, IL13, OSM, RARRES2, NAMPT, CCL11, IL7, ADIPOQ, TGFB1, TSLP, APP, IL22, CXCL12, EPO, SEMA4D, HGF, FN1, AREG

Column: 41587_2024_2403_MOESM3_ESM.xlsx-TableS4_PDAC_receptor-Unnamed_1
Genes (158): CD74, RIPK1, ERBB4, ITGA10, ITGB5, ACVR1, LIFR, IL13RA1, IFNGR2, IL6R, ICOS, TGFBR3, CMKLR1, SLC1A5, FLT4, F11R, ITGA2, C5AR2, NGFR, NRP2, FZD2, ITGA5, FZD5, ITGA3, ITGA2B, TGFB2, CCR3, MET, GFRAL, NETO2, ASGR2, IFNGR1, CCR4, CRTAM, FGFR1, CMKLR2, TNFRSF10B, ACVR1C, ICAM1, CELSR2, CD40, DPP4, OSMR, VSIR, ITGB3, FPR2, TGFBR2, IL4R, TGFBR1, EPOR, CSF1R, NTRK1, ADGRL1, IL17RA, HAVCR2, LGR5, IL22RA1, IDE, CCR1, FAS, CELSR3, CD200R1, MS4A4A, ACVR2B, MRC2, FFAR2, IL10RA, TNFRSF1B, ADRB2, ACKR3, COLEC12, NECTIN3, ACVR2A, FGFRL1, IL1R2, C5AR1, IFNAR1, ITGAV, LGR6, CADM3, NCAM1, EFNB2, TMEM219, PTGER4, CADM1, PTPRS, GRIN2B, FGFR2, IL17RC, IL10RB, ITGB7, BMPR1A, ACKR2, IFNAR2, ITGA4, FLT1, PTPRK, NOTCH1, IL1RAP, IL1R1, FGFR3, BMPR1B, ITGA9, SORL1, NRG1, CD44, LSR, DAG1, FZD8, ACVR1B, CD47, IL6ST, NRP1, ITGA11, SIRPA, ERBB3, IGF1R, EPHB4, SORT1, TNFRSF1A, CNR2, CSF2RA, BMPR2, HRH1, EGFR, HLA-DPB1, IL13RA2, FZD1, CRLF2, RYK, NTRK2, PDGFRA, SLC7A1, ITGB6, ITGB4, ADORA2A, TNFRSF6B, P2RY6, PLXNB2, IL2RG, LDLR, IL15RA, ITGA8, ITGA6, CD72, IL7R, LGR4, EPHB2, CSF2RB, KDR, ITGB1, FGFR4, LRP1, SEMA4C, CLEC2D, ACKR4, IL2RB, PLXNB1

Column: 41587_2024_2403_MOESM3_ESM.xlsx-TableS5-Unnamed_1
Genes (91): FCER2, SOCS1, SAMSN1, RASGRP3, PMAIP1, ALOX5, STK4, GNAS, NFKBIZ, NEK6, XBP1, NCF2, MAL, EVI2A, BCKDK, CFLAR, ZBED2, IL2RA, MTMR9, METTL14, VCL, GCSAM, PKN2, SLC15A2, MOK, LY75, SIAH2, SPINT2, ATXN1, EIF4G1, NFIL3, NCOA3, ATPAF1, MGLL, CCN2, BHLHE40, SLC39A8, SMARCA2, CD69, BCL6, CCL5, MTCL1, IL4R, RPS2, TNFAIP3, APPL2, IRF8, EGR1, CD86, RPL5, HOMER2, KLF13, TNFRSF11A, HOXC4, CTSD, QSOX1, CMTM6, VEGFC, BATF, HLA-DRB5, EBF1, ANKRD33B, CCL4, PDE7A, SEL1L3, WT1, PPP2CA, ARPC5, IL6, PPP6C, CNTN6, CD79B, STAT4, CLTC, PHF20L1, MAP3K5, TLR3, FGL2, HLX, SELL, HUWE1, SLA, GNG2, SPAG1, RGS6, TLR7, KMO, GSR, PEG10, CISH, MRPS15

Column: 41587_2024_2403_MOESM3_ESM.xlsx-TableS5-Unnamed_2
Genes (11): SHC1, AKT1, RPS6KB1, STAT6, IL2RG, IRS1, JAK3, GRB2, IL4R, JAK1, IL4

Column: 41587_2024_2403_MOESM3_ESM.xlsx-TableS5-Unnamed_3
Genes (108): TNF, SOCS3, CD36, TIMP1, ITGAM, HIF1A, F13A1, COL1A2, HSP90B1, PTGS2, IL18, OPRM1, IL17A, RORA, FCER2, MUC1, JAK2, TYK2, POMC, FSCN1, ANXA1, NDN, IL6, OPRD1, HMOX1, IL10, JUNB, TP53, MMP2, IL2RG, IL12A, NOS2, CEBPD, ITGAX, CCND1, PIM1, CXCL8, MMP3, STAT1, CCL22, IL23R, LAMA5, BIRC5, SAA1, IL4, ALOX5, LCN2, TNFRSF1B, ALOX15, FOXO3, CCL2, VCAM1, TGFB1, CCL11, SOX2, JAK1, ICAM1, CDKN1A, NANOG, MCL1, JAK3, HSPA8, IL23A, POU2F1, FASLG, VIM, GATA3, LBP, STAT6, IL13, FOS, IL17F, IRF4, SOCS5, HSP90AA1, TWIST1, LIF, RHOU, SOCS1, BCL2, IL1B, MAOA, STAT3, MMP9, IL4R, FN1, IL13RA2, BCL2L1, IL12B, ITGB2, MMP1, ZEB1, AKT1, BATF, VEGFA, IL6R, OSM, S1PR1, ITGB1, PIK3R1, IL1A, IL13RA1, FGF2, HGF, FOXO1, RORC, BCL6, MYC

Column: 41587_2024_2403_MOESM3_ESM.xlsx-TableS6_LPS_screen_GEPs-Unnamed_1
Genes (81): CHEK1, PRR11, HMMR, RRM2, FGFR1, NCAPH, PEAK1, IL27RA, NFIA, KIF15, LILRB3, CENPK, PPBP, H1-2, DHFR, CKAP2L, POP1, NASP, LRRC27, DPF3, MKI67, STMN1, E2F1, NUF2, PRC1, ERC1, SMC4, MPHOSPH6, H2BC18, BRCA2, SLC2A11, MAP4K2, CPAP, PSMC3IP, CENPU, TUBB, HELLS, PTPN7, KNL1, TUBA1B, PTCD2, H3C10, HMGB3, NME1, CDCA3, PCNA, TOP2A, CENPF, SLC25A16, CRIP1, CBX5, CDT1, AKAP7, KIF4A, CEP295, NUSAP1, CMKLR1, FBXO43, ATRIP, CFAP70, CEP152, GMNN, H1-3, HMGB2, CCNB2, CELF2, H2AC11, CLSPN, CDCA5, PHACTR4, DENND5B, H1-5, PCLAF, POLQ, KIF20B, PGGT1B, TYMS, ID2, ASPM, ZNF367, H4C3

Column: 41587_2024_2403_MOESM3_ESM.xlsx-TableS6_LPS_screen_GEPs-Unnamed_2
Genes (193): IFIT2, BIRC3, IFIT1, RPS6, RPL13, HEXD, EPSTI1, NFKBIZ, CXCL2, FEZ1, FRMD3, SAMSN1, IFIT3, SAMD9L, CREM, TRIM22, BTG2, GZMB, MMD, CMPK2, PMAIP1, IFITM3, LAMP3, FASLG, PATL2, TRIM34, IL1B, CD69, ANXA1, ABCA1, EIF2AK2, RTP4, P2RX5, JUNB, GNLY, MX2, STAT1, IL15RA, MAP3K8, CCL5, TRAFD1, SOCS3, KLRD1, TNFAIP2, SLFN13, DNAJA1, IFI6, GBP5, CXCR4, CXCL10, ACTG1, EEF1A1, GBP4, DTX3L, DDX60, LYST, ISG15, BHLHE40, PARP14, VIM, GPR155, INHBA, GBP2, CXCL3, SAT1, TNFSF10, IER3, MXD1, ECE1, PIM1, TNFAIP3, JUN, BCL2A1, RPLP1, JAG1, NABP1, PRDM1, RPL10, RPS8, SPATS2L, NIBAN1, RASGEF1B, CCL20, SLAMF7, RPS12, PDE4D, CEBPD, PALM2AKAP2, IFIH1, FCGR3A, USP18, SATB1, HERC6, G0S2, CCL4, HSPA8, IL1A, CD2, BACC1, PIK3AP1, IER2, PPM1K, IRF7, ERICH3, BACH2, REL, SAMD9, ZBP1, ODF2L, HERC5, CXCL8, CCND2, ACTB, IL6, SCARB2, IL6ST, SEC61B, RPS27, XAF1, IL18RAP, NKG7, TCF4, DUSP5, HSP90AA1, NRIP1, CEBPB, BATF, NFKB1, BCOR, PTGER4, DDX60L, PNPT1, ARHGAP31, SLFN5, NSRP1, HAVCR2, SP110, PARP9, MT2A, GPR65, CLDND1, IL32, IFITM2, COXFA4L3, RGS1, GADD45B, LACTB, KDM6B, OAS3, IFI35, GBP1, TNIP3, SYTL2, PIK3R1, HELB, PDE4B, DDIT4, PMEPA1, LY6E, MX1, TNFSF13B, NT5C3A, RIGI, RBM43, ALOX5AP, RNF213, CCL4L2, ACO1, CCL3, OAS2, SERPINB9, ARK2C, PSME2, JMJD1C, SLC2A3, ISG20, SOCS1, RSAD2, ZNFX1, IFI44L, OAS1, IFI44, SOD2, SYTL3, MLKL, PLSCR1, OASL, IRF1, TNFAIP6, NFKBIA, PIM2, CCL3L1, CD38

Column: 41587_2024_2403_MOESM3_ESM.xlsx-TableS6_LPS_screen_GEPs-Unnamed_3
Genes (98): HSPE1, SLC3A2, EEF1A1, RPL36, GAPDH, RPL23, HSPA8, CD28, SH3BGRL3, RPS8, RPL13A, POLR2L, HSP90B1, DNAJA1, HSPA5, TUBA1B, H2AZ1, NME2, MRPS6, RPS18, RPL10, ODC1, TUBB, RPL28, FCER1G, LCK, HSPD1, SUMO3, TRIM8, SLC38A2, EIF5B, CD7, POLE3, RPS17, GOLGB1, RPS19, SEC61B, LDLR, HSP90AB1, JPT1, CD3E, HSPH1, ENO1, S100A4, RPS6, NKG7, CD3D, RPS9, TUBB4B, LGALS1, RPS10, RPS12, RRBP1, CDK2AP2, RPL37A, CPEB4, SHMT2, NASP, GNPTAB, RPL13, DDX21, RPL41, HNRNPAB, SLTM, RPS2, RPS27, STMN1, BAX, RPL12, SLC25A5, PSAT1, NPM1, PHPT1, NCOR2, HSP90AA1, GFOD1, RILPL2, SLC5A3, DCXR, RPS29, RPS26, PPDPF, MIF, SLAMF1, RPLP0, ATP1B3, ATF4, SYCP3, DYNLL1, RPS5, RPL6, TAF1D, RPLP1, RPL5, PKM, TARS3, IL32, PCNA

Column: 41587_2024_2403_MOESM3_ESM.xlsx-TableS6_LPS_screen_GEPs-Unnamed_4
Genes (91): BCL2A1, IER3, GBP2, MYC, IL1A, TNF, HOPX, NR4A3, CSF2, CBLB, CCL4, ZBTB16, DUSP5, SLC2A3, EGR3, PLEK, NR4A2, NFKB1, CXCL2, GZMB, IFNG, TNFRSF9, INHBA, RGS10, EGR1, NFKBIZ, CRTAM, PIK3R1, ID2, SERPINB9, ACTB, CD160, MIDEAS, ARID5B, CREM, EGR2, TUBA4A, IL6, CCL4L2, IER2, EVI2A, IRF4, GADD45B, NR4A1, NHSL3, NFKBID, SLAMF7, IRF8, PHLDA1, TAGAP, XCL1, CCL3L1, VSIR, SOD2, CD226, ATF3, BCL2, DEPDC7, FASLG, IKZF2, BACH2, CXCL8, DDX27, RASGEF1B, MT2A, VIM, TNFSF14, KLRC1, FOS, PTGER4, BTG2, RNF152, RILPL2, DUSP2, MAP3K8, REL, XCL2, KDM6B, SLA, HSPA8, IL1B, CD69, RGS16, CCL3, SLC1A5, HAVCR2, NFKBIA, KLRD1, ACTG1, ZFP36L1, DDX21

Column: 41587_2024_2403_MOESM3_ESM.xlsx-TableS6_LPS_screen_GEPs-Unnamed_5
Genes (79): RPL37A, RPS19, FCER1G, FCGR3A, TRAF3IP3, RAB11FIP1, KLRB1, CX3CR1, ITGB2, RIPOR2, PRKACB, ACTB, TUBA1A, MYBL1, ZFP36L1, KAT6B, GLIPR1, RPL13, GK5, HCST, SMAD2, SPON2, CEBPD, FCMR, PLEK, CD300A, RPL10, CD226, ZBTB38, PTGDR, CHD3, GNPTAB, LYZ, RPS27, TMC6, NKG7, PCSK7, AHNAK, MYLIP, IL16, KLRD1, ADGRG1, TGFBR3, KLRG1, HOPX, SSBP3, DTHD1, ALOX5AP, TES, GPR65, SLFN5, CCL5, CHST2, SH3BP5, KLRC1, KLRK1, PRSS23, TXNIP, ANXA1, TTC38, MYO1F, IFI30, CBLB, LYAR, RPL41, ZBTB16, ACAP1, TMC8, FGFBP2, CMC1, CELF2, GNLY, GZMA, CD52, KLF2, SH3BGRL3, CEP78, FCRL6, RPS10

Column: 41587_2024_2403_MOESM3_ESM.xlsx-TableS6_LPS_screen_GEPs-Unnamed_6
Genes (112): DOCK7, CDCA7, HNRNPAB, RPS12, CABLES1, HSP90AA1, NEFH, RPL12, ITM2C, ASPH, FKBP7, ATP5MC3, DYNLL1, SRM, C1QBP, SPRY1, ENPP1, ACTB, PKM, PAWR, JPT1, NME2, CARD6, RPL41, NPM3, VARS1, RPS8, EZH2, RPS18, EIF5A, NHP2, PSIP1, RAB23, ARMC9, RPS26, ACTG1, NME1, HSP90AB1, MRC2, HSPA8, RPL5, DACH1, ELOVL6, CCND2, MORF4L2, DHX29, MIF, GUCY1A1, RPLP0, NASP, HSPE1, LTA, TUBB, PPP1R14B, VIM, COL6A1, UMPS, XTBD1, NPM1, RPL37A, RPL36, TUBA1B, SC5D, MRAS, NOP56, HSP90B1, TNFRSF18, PYCARD, FBXO45, PSME2, EHBP1L1, GGCT, IL9R, MPHOSPH6, SLC1A5, KIT, RFLNB, TYMS, POLR2L, RPL10, BMS1, CISH, ENO1, RPLP1, RPL6, MMS22L, LHFPL4, NUP37, TUBA1A, HELLS, MED12L, C1QTNF7, ENTPD1, SEC61B, SEMA7A, GMNN, RPS2, FABP5, RPS9, LDOC1, IMPACT, FLG2, RPS5, HSPA5, DUSP6, DIS3, HSPD1, RPS17, DUT, RUNX2, WDHD1, GAPDH

Column: 41587_2024_2403_MOESM3_ESM.xlsx-TableS6_LPS_screen_GEPs-Unnamed_7
Genes (109): ATF3, TNFSF4, NFKBIZ, IRF1, HSP90AB1, HVCN1, CLNK, LGALS1, MAP3K8, MAFF, IFITM2, CD69, SAXO4, IFI44L, TCTN3, GZMB, SSBP2, LMNA, CCDC141, IRF8, RGS1, BLZF1, MICAL3, GCNT2, LTA, VEGFA, BLM, ISG15, OSM, SERPING1, BHLHE40, BIRC3, GNLY, DUSP4, ICAM1, PLSCR1, XCL1, XCL2, JAG1, TNFSF9, CD83, FAM167A, CD55, ZNF331, MX2, FAM241A, IL12RB2, NABP1, GRAMD1B, SERPINB9, CD52, ENO1, CD70, CRABP2, CREM, ECE1, LTB, CD82, PEX5L, MXD1, IFNG, ITGA1, GPR183, DUSP2, CTSW, CCND2, MATCAP2, STAP1, BTG2, TRAF1, TNFRSF9, FOS, PIM1, NFKB1, DPF3, CSF2, ACTB, SPRY1, GADD45B, DOCK4, VIM, MCF2L, INSIG1, HSPA8, SLC35F2, FES, TNFSF10, NFKBIA, TNFRSF18, MPZL2, HSP90B1, SYTL3, LIF, IFITM3, MX1, SERPINB1, RGS16, IL2RA, SAMSN1, CDK6, TPM4, DNAJA1, BCL2A1, SPAG1, IER2, PGGHG, HAPLN3, REL, AHI1

Column: 41587_2024_2403_MOESM3_ESM.xlsx-TableS6_LPS_screen_GEPs-Unnamed_8
Genes (199): TAF1D, FAM120AOS, CASP8AP2, GK5, RPS17, KDM5D, SPOCK2, NPM1, NRIP1, H1-2, LDLRAD4, SLFN13, CEMIP2, MGAT5, NCOA7, PPDPF, KLRK1, CCDC50, LCORL, CEP44, RPL37A, ZMYND8, TCF7, CCNG2, RHOBTB3, ZXDC, TNFAIP3, TSPYL2, TPM1, BCL11B, LRPPRC, SH2D1A, BCOR, THOC1, PLCG2, GCHFR, PLXNC1, HMGB2, GOLGB1, RPL5, RPS19, RPL13A, VPS53, SIPA1L1, ZNF326, TP53INP1, KLRC2, AP3M2, CFDP1, GCNT1, RPS29, ANKRD26, MDN1, DDHD1, JAML, LYST, SYTL3, PSIP1, EIF5B, TAF3, RPL10, NSRP1, SLC5A3, TRAF5, CLDND1, SHPRH, SLC38A2, IL16, RPAP2, ERGIC1, CEP78, RPS6KA5, SAMSN1, KMT5B, MINDY2, RPL36, SESN3, NIBAN1, ZNF37A, CXCL8, MDM2, SC5D, RGCC, EEIG1, ZNF430, RPS2, SMIM14, KLRD1, ZEB1, PRKACB, RPL6, ARRDC3, XPO1, PIK3R1, CKAP2, H4C3, RPLP1, REV3L, CACUL1, ZC3H6, BAG5, TMEM245, RPS27, PHF10, SRGAP3, IRAG2, ADAM28, CBR4, RPS12, MAFF, COTL1, RPL28, MLLT3, KLRB1, AHI1, RPL23, PDE4D, ZBTB20, JMJD1C, SMAD2, ZBTB37, ABI2, KIF3A, CCL5, DDI2, ZBTB10, ZNHIT6, KLRC3, SLA, IRF1, CPLANE1, RGS2, USP8, PMEPA1, MIS18BP1, FRA10AC1, RPS27L, STX7, H1-4, LPP, HOOK3, GATA3, PCNX4, FAM43A, CRIP1, VIM, RPS5, RPL41, DAAM1, ABLIM1, RPL13, EOMES, MIDEAS, BICDL1, BAZ2B, RPS6, CEP95, ZNF26, ARID4A, IL1B, RPS9, PPIG, TRIP11, RPS18, TOPORS, REST, SLFN5, N4BP2, SOD2, UFL1, RPLP0, GPRIN3, H1-3, HSP90B1, RPS8, CHD9, KAT6B, GATAD1, SATB1, ZNF708, IL7R, H2AC6, RPL12, FBXO22, EEF1A1, H1-10, PDE3B, SLC39A10, KDM5B, REL, GNPTAB, ST8SIA6, CXCR4, CBLB, POLR2A, EVI2A, KDM7A, DIS3, PCSK7

Column: 41587_2024_2403_MOESM3_ESM.xlsx-TableS6_LPS_screen_GEPs-Unnamed_9
Genes (186): CYCS, PNO1, PFN1, LCP1, RRP1B, ARHGDIA, ANKRD33B, BASP1, ATP5MC1, PGK1, CALM1, RPL23, PPIB, JPT1, RPS2, HSP90B1, RPS26, EIF3I, RPL22L1, NOP16, PSME2, TXN, RANBP1, HSPD1, CCL22, NIFK, TOMM40, SLC7A1, RPL10, PPA1, PDIA6, C1QBP, LDHB, POLR1G, NFKBIA, ENO1, SYNGR2, TUBB4B, SLIRP, PHB1, TUBB, HMGA1, ODC1, ETF1, PSMB2, PRELID1, FABP5, EIF4A1, TPI1, RPL5, NHP2, HSP90AA1, GTPBP4, METAP2, WDR43, PKM, GNL3, CD40, EIF5B, NOLC1, EIF4G1, PDCD5, POLR2L, CALR, VIM, HSP90AB1, IMPDH2, RPS8, FTL, PRDX1, SMS, CD58, LDHA, DDX21, HSPE1, RPL6, CTSZ, RAN, ATF5, STOML2, TKT, PSMD1, SEC61B, HNRNPA1, PSMB3, SET, COX5A, NAP1L1, TUBA1B, RBM3, TUBA1C, GPATCH4, VDAC1, SLC25A6, MANF, PAICS, RPL12, EIF5A, GTF3A, ACTG1, NOP14, APEX1, HSPA8, EIF3A, GAPDH, SNRPF, RPL13A, RPL10A, POMP, BID, PA2G4, CCT3, H2AZ1, CCT6A, SNRPD1, RFTN1, RPL37A, RPS17, RPL4, RPLP0, RUVBL1, HSPH1, MKNK2, HNRNPAB, YBX1, PDIA3, PUS7, RPS18, NOP56, CHCHD10, RPL36A, SRM, DCTPP1, NME1, ATP5MC3, UQCRQ, EBNA1BP2, SNRPE, TRAF1, CACYBP, BCL2A1, PRMT1, SGPP2, LYAR, COXFA4, NFKB1, ATP5F1B, LTV1, ACTB, GSTP1, RPL28, PPP1R14B, NUCLEOLIN, PSMA7, RPSA, CCT5, COX6C, RPS16, MARCKS, SRGN, RPS24, CYP51A1, SLC25A5, RPS6, NME2, GRPEL1, PPIA, TNFRSF18, CFL1, CANX, DYNLL1, DBI, MRPL12, MRPL4, NPM1, EEF1B2, DKC1, ATP1B3, CKS2, APRT, MRTO4, HSPA5, MIF, EEF1A1, RPS12, FKBP4

Column: 41587_2024_2403_MOESM3_ESM.xlsx-TableS6_LPS_screen_GEPs-Unnamed_10
Genes (171): EGFL7, TPI1, MCM4, ROBO1, ALDH1A1, ABO, IFTAP, SLC2A1, ARHGAP21, VMP1, TNFAIP6, ST3GAL1, FTL, DDIT4, AURKA, INHBA, FEZ1, GATA2, CREM, SERPINE2, POLR2H, PRSS57, HMGA2, ETS2, RSPH1, PLA2G6, CYCS, MTHFD2, MAML3, SAMSN1, SH3BGRL2, KIT, BCL2L1, FSCN1, ITGAX, SYP, CFAP46, NFKB1, THBS1, PKD2, STXBP5, P2RY14, NFE2L3, CDK6, CAVIN1, IL3RA, IL33R, ACO1, S100A4, KIFAP3, TUBA1C, ABCC4, BAZ1A, SLC39A8, EREG, STRIP2, CRADD, BATF, IRF2BP2, MEIS1, NFKBIZ, CPA3, GBP4, TLR4, RPS18, NFIA, EGR1, GCH1, BHLHE40, SGIP1, CPPED1, OSBPL6, CST3, CELF2, CALM1, SLC38A2, B4GALT6, ACVR2B, SAT1, CXCL11, SOD2, CXCL2, HSPA6, TAFA2, JDP2, KLF6, RPL5, ZNF385D, HILPDA, PHTF1, LCP1, CDCA7, TPM4, RBM3, IFITM3, RPS24, CFLAR, IL2RA, FAM117A, CDC6, CXCL3, MSI2, ZNF704, DDAH2, VDR, HSPA2, DDX21, SATB1, FRMD6, FGFR1, PKM, YARS1, ANGPT1, DUSP5, BCL2A1, ST3GAL4, NOP14, CD69, SESN3, NCOA7, ENC1, IKZF2, PTGS2, TFPI, MYB, RPL6, HSPG2, STAT5A, CCR4, MRPL19, ZHX1, BIRC3, SPN, MOB1B, GNA15, SELENOW, SRGN, WARS1, YWHAH, PPFIBP1, PAICS, GBP5, SOCS2, LIF, CSF2RB, ARHGEF7, OSM, MED12L, SLC18A2, TNFSF10, MITF, ARHGAP25, IGSF10, ADGRE2, FOXO3, CALCRL, MT2A, RPS8, NR4A3, SET, TMCC2, MARCKSL1, CCND2, RBBP8, NFAT5, HIP1, NPR3, CXCL8, SCRG1, CSF1, NAMPT

Column: 41587_2024_2403_MOESM3_ESM.xlsx-TableS6_LPS_screen_GEPs-Unnamed_11
Genes (310): IFIH1, DDX60, P2RX1, SSTR2, SLC25A5, NFE2L3, TRPS1, GBP2, DDX60L, ZEB2, SPINK2, RPLP0, DRC4, SPATA13, VMP1, GNA15, RPL37A, ALDH1A1, PHACTR2, SLC10A5, OAS1, C1QTNF4, INHBA, PARP14, IFITM3, SMIM24, JDP2, BEX3, EIF2AK2, TCF4, PTGS2, BCL2A1, SAPCD2, CBX2, LST1, MCTP2, IFI6, MSRB3, TFPI, HDGFL3, TNFRSF1B, RPS17, NRARP, MSI2, SRGN, SOX4, FKBP5, CRLF2, MAGIX, MTHFD2, SLC40A1, STAT1, ACTG1, PCDH9, IFI44L, IL33R, PPFIBP1, MAP7, CXCL3, EGFL7, CPA3, CXCL1, CD69, SMARCA1, SLC39A8, DDAH2, MERTK, IRF2BP2, NFAT5, KLHDC7B, LMO2, BHLHE40, ABO, AURKA, CXCL6, DDIT4, GAPDH, C1orf21, H1-0, FAM117A, BATF, HSP90AA1, BAZ2B, FTH1, PDGFB, ARL5B, HELZ2, MX2, YPEL4, MLC1, PBX1, RPS6, PHTF1, MAML3, TNFRSF4, HAMP, FSTL1, PTMS, DYRK3, CMPK2, FOS, PLAC8, MED12L, EREG, RPL10A, MAFF, IGLON5, KIFAP3, GBP4, CLIC2, IFTAP, CALN1, IGF2BP2, DYNLL1, H2BC9, NT5M, BTG2, RUNX1, PNPT1, REN, BTBD3, PTX3, TAFA2, NEU4, RPL5, ZBTB16, CERS6, CPPED1, XAF1, ANGPT1, FTL, KIT, SPP1, PSMA6, NFKBIA, ENPP2, SAT1, IGFBP7, ETS2, NUDT11, SH3BGRL2, ANXA1, CXCL2, SAMD9, HTR1F, ARHGAP21, RPS12, RBBP8, NR4A3, DYNLT1, RTP4, LGI4, FGF20, IFIT1, CALM1, RPS18, FEZ1, ACSL4, SLC38A2, GYPC, RPL6, THBS1, LAP3, EPSTI1, SOD2, SP110, MEIS1, HAS1, RPL10, IFIT3, VEGFA, CDK6, ST3GAL1, CXCL10, C21orf91, PYGL, GATA2, BIRC3, ACSL1, RNF213, TRIM24, CXCL11, NFKB1, VANGL1, CSF2, H1-10, PLAT, OAS3, OAS2, CRHBP, PRG2, HMGN5, STMN1, NIBAN1, TSC22D1, RFLNB, IL18R1, LIF, NPR3, ISG15, IFIT2, GBP1, CSF1, USP18, GP1BB, IFI44, GUCY1A1, AHCYL1, TKT, NAMPT, EEF1B2, MMRN1, SERPINB6, CASP10, RPS2, TNFAIP2, MLLT3, FAM43A, TPM4, NCOA7, IGSF10, BST2, PLAAT4, SPRY1, ADGRE2, YBX3, APOL1, SLC25A45, NUCB2, TCF7L2, OSM, ERG, RSAD2, ELOVL7, ADGRG1, NFKBIZ, NR4A1, FLT1, LIAT1, ATF3, ZNF521, NREP, SGIP1, FLT3, IQGAP2, AREG, TFEC, APOL6, CXCL8, LDHB, RPS8, GCH1, LIMS1, ATP10B, MACC1, MT2A, GBP5, RPS24, INSIG1, IFI27, RPL36A, GBP3, ADAMTS1, SLC27A2, STXBP5, PIM1, ST8SIA6, UBQLNL, NABP1, RIGI, CYTL1, RPL12, CCDC88A, ATP8B4, SCN9A, PRSS57, CD38, RAC2, PPP1R15A, OR7C1, RPSA, LRP6, CELF2, FOSL2, ENO1, SOCS6, CPXM1, MYB, MX1, HAS2, BEX1, MGLL, OPTN, CCL4L2, LTC4S, SERPINB1, PLSCR1, SPN, ZNF385D, TFRC, AIF1, CD34, OASL, PSTPIP2, LGALS12, EIF4A1, IFI35, TNFSF10, SQSTM1, SLC8A3

Column: 41587_2024_2403_MOESM3_ESM.xlsx-TableS6_LPS_screen_GEPs-Unnamed_12
Genes (123): ALOX5AP, NUCB2, CCDC144A, IRF7, CYTH4, SLAMF7, CD4, C12orf75, SIRPB1, LMTK1, LILRA4, RUNX2, PTPRE, COTL1, SIGLEC6, GZMB, PLD4, SPN, P2RY6, ST3GAL6, IQSEC2, BAIAP2, SHTN1, WNT10A, LSP1, TBC1D4, ARL4C, IQGAP2, GNA15, CLIC3, SLC5A3, TMEM107, TCF4, CIITA, RUNX1, CERS6, DUSP5, PPP1R14B, PLXNA4, SEPTIN4, PPP1R15A, DPP4, FLT3, MAP2K6, BAZ2B, CSF2RB, BTG2, LST1, PALD1, CST3, ID2, CDKN1A, SFMBT2, PTMS, MAP1A, SLC12A3, ITM2C, SCN9A, RBMS3, PHEX, KIT, TFEC, NRP1, INPP4A, PAG1, TMT1A, TNFSF13B, RASD1, TPX2, MZB1, SLC7A11, SYK, PDGFB, SYCP2L, CRYBG3, FGL2, PTPN6, TEX14, DST, S100A4, ATP2B4, P2RY14, MPEG1, CCDC88A, IL3RA, MMRN1, CD36, CALCRL, OPN3, ATP10A, PPP1R14A, SAMHD1, CD74, IRF8, JAML, JCHAIN, PTGDS, PCYOX1, CLHC1, DAB2, CLEC4C, BCL11A, PLEK, TLR7, PLAC8, ZNF618, RRBP1, ARHGEF40, PACSIN1, SLC67A1, CCDC186, LTB, CTSC, GUCY1A1, GRAMD1B, PAK1, VASH2, SERPINF1, RIMS3, VIPR2, PCLO, LRRCC1, SMPD3

Column: 41587_2024_2403_MOESM3_ESM.xlsx-TableS6_LPS_screen_GEPs-Unnamed_13
Genes (213): EVL, RPL10, TBX21, SOCS3, ZBTB10, BCL2L14, EPSTI1, FCRL5, PLAC8, CALD1, MLKL, NEXN, CLEC2D, LAT2, FGD2, SAMHD1, BST2, ZEB2, SAMSN1, OASL, EXOSC9, APOL1, WARS1, NAMPT, ALPK1, SPIB, KLF6, BCL2L1, MX2, STOM, SAT1, RPL28, PLEK, IFI44, BATF, IFI44L, LTA, CXCL9, ZFP36L1, HLA-DRA, CD40, GIMAP7, CCL3, RPS16, DYNLT1, LILRB1, DTX3L, MNDA, ICAM1, TCF4, MPEG1, SLAMF7, CMPK2, MT2A, GBP2, JUN, SERPINB9, SAMD9L, ISG15, CD83, TMSB10, MX1, BCL2A1, SERPINB1, PSMA6, NFKBIZ, TMSB4X, SP110, PARP14, TNFSF10, SELL, EIF2AK2, HERC5, DDX60, IFI6, PALM2AKAP2, CACNA1A, GADD45B, PLEKHG7, RPS18, CCND2, PTK2B, DUSP2, IFITM2, TNF, TRAF1, ENDOD1, HERC6, RGS1, PLSCR1, INPP1, IRF8, MYC, TNFAIP3, TNFSF13B, IL2RA, CD38, OAS2, RIGI, PSMB3, CCR7, GBP4, FCRL3, SLAMF1, FAS, RPL12, CXCL10, RTP4, CCL4, NABP1, LAMP3, ISG20, CCL3L1, IFIH1, LAP3, KYNU, DUSP5, FTH1, RPL10A, OPTN, SERPINB2, HELZ2, BRCA2, IL1A, PNPT1, HLA-DQA1, SAMD9, PAX5, RPS2, RPS8, XAF1, VIM, BCL11A, CXCL11, CFLAR, NFKB1, IRF7, SOCS1, IRF4, RPS12, ACO1, CLEC2B, EEF1A1, TLR7, GBP3, PSME2, IFIT3, STAT5A, RPS6, CD74, SOD2, RSAD2, HLA-DRB1, OAS1, MARCKS, LCP1, IFI35, PARP9, POU2F2, BAZ1A, RFTN1, RPL5, CCL4L2, UBE2L6, ARHGEF3, LMO2, BIRC3, TCFL5, BASP1, IRF1, LY6E, GBP1, CD274, IDO1, COBLL1, APOL6, STAT1, HAPLN3, RNF213, CD86, LSP1, ARHGAP25, RPS24, SEC61B, ZNFX1, PIM1, ETV7, AIM2, NFKBIA, EBI3, NT5C3A, DDX60L, PLAAT4, IFIT2, IER3, USP18, MCOLN2, GBP5, SLFN5, IFI16, OAS3, RPSA, HLA-DQB1, CXCL8, PMAIP1, UBALD2, CASP1, IFIT1, ANKRD33B, ZBTB20, CD69, CASP10, PTGER4
